Gene lists read by software from the paper's tables and supplementary files (Rummagene). Names were converted to human gene symbols, whatever the organism studied; row order is not kept.

Genes (49): CAPZA2 EIF4G2 PHPT1 UBE2K IRF2 EZR GABARAPL1 EVI2B HINT1 LMO2 MAPKAPK2 MTCH2 RNF130 ABCA1 PRR13 LRCH4 MT-CO1 RIOK3 MT-CYB PTP4A2 GIMAP4 CDC42 PFDN2 KIF5B APOBR MAP2K2 KLF6 VCAN PAPOLA PLEKHO1 AHNAK HIF1A ARRB2 ATP6V0B MAP4K4 RGS18 MT-CO3 CDC42EP3 RTN4 MAFG TXNIP PTPRC TUT7 STT3B MBNL1 BACH1 FIS1 ARHGDIA GRN
Column: mmc2.xlsx-CD14-Unnamed_2
Caption: unique expression profiles of alarmins (S100), chemokines, and interferon responsive genes (Figure 1F and **Table S1**)  Table S1. Cell counts and FindAllMarkers for scRNA-seq (CD14+, Culture, CD34+)

Genes (222): FOSL2 RPL12 GLRX PLD3 SCAND1 DYNLL1 GUK1 CSTA RPL7A BCL7C ENY2 DUSP23 EIF3H PLTP SNRPB SELENOH PSMB4 RPL29 KCNAB2 TGIF2 ANAPC5 SERPINB10 DHRS4 COX8A SRI S100A12 TFDP1 EPRS1 ARPC3 NDUFS7 PET100 VCL LAMTOR2 LAPTM5 COXFA4 MRPL52 TMEM38A TMEM219 FLOT2 PLBD1 SQSTM1 PSMB3 S100A4 COX5A RPL8 RPL4 EEF1A1 FCER1G LSM7 ANXA2 YJEFN3 CORO1A LIMD2 ATP5PF UQCRB ARF5 EIF3F APRT ETHE1 WDR1 KRTCAP2 PRDX6 ANXA6 RPL32 ATP5MK MGST3 PRAM1 CAVIN3 TUBB NCF1 DDIT4 FNTB ATP5ME DENND2A GYG1 DDX17 FAU PSMD7 TMA7 RPS18 MRPL23 S100P SIRPB2 METTL21A COX6B1 BANF1 RPL28 HNRNPH2 MYL6 NDUFB10 SDHB SLC11A1 IFI27L2 AGTRAP ANP32A LAMTOR1 CDA ATP5F1A SNRPD2 NDUFC2 RPN2 RPS27A EIF3E SUMO2 NUDT4 DHRS7 FERMT3 SNRPE ELOB S100A6 TSPO METTL9 RHOG ROMO1 RPS10 RPS24 COX7A1 ZNHIT1 ALDH2 ABRACL TMEM205 PTRHD1 UBA52 RPSA PYGL ATP5F1D CIMAP1B BSG RPL31 CHMP2A SNU13 SHKBP1 POLE4 PSMA1 PLP2 MDH2 PSMA7 SELL RPL24 AZU1 STXBP2 TAF10 RPLP0 RPL10A CNPY3 MGST1 ICAM3 RPL3 HK3 SURF4 RPL13A TYMP CAMP RPL23A GMFG RABAC1 LDHA RPL11 ACTB CYBA S100A2 GAPDH LGALS1 ITGB7 CHIT1 SF3B6 WDR83OS TMEM14B NFE2 RPS27L ACTN4 RAB44 TBC1D24 PYCARD JOSD2 BST2 CARHSP1 SPI1 DES NDUFV3 SMDT1 LTB4R CAPG IWS1 GCA RPL27 ANXA3 RPL35 CYRIB RPS5 CCND3 PSMB6 CFL1 ATP6V0B RPS7 UQCRH G6PD DSTN TXN GNB2 MCEMP1 PSTPIP1 NDUFS3 PFN1 ATP5MC2 NDUFS2 MNDA ATP5MC3 MTDH CYTIP S100A9 QPCT NEDD8 SLC16A3 SUB1 NDUFB9 ANXA7 MTCH2 ARG2 SERPINB1 YWHAB ATXN1
Column: mmc2.xlsx-CD14-Unnamed_6
Caption: unique expression profiles of alarmins (S100), chemokines, and interferon responsive genes (Figure 1F and **Table S1**)  Table S1. Cell counts and FindAllMarkers for scRNA-seq (CD14+, Culture, CD34+)

Genes (78): TWF2 B4GALT5 SAMSN1 IL1B ETV3 CD81 PRRG4 TP53BP2 PFDN5 RILPL2 BTF3 BCL2A1 IRAK2 SH3BP5 PNRC1 UBXN1 BACH1 NFKB1 SORL1 KYNU PHLDA1 NRROS TLR4 GNAS EEF1B2 CCL3 SSR2 UBE2L6 SLC25A6 ANAPC13 MAPK1IP1L EDF1 STK40 DENND5A COX5A RPS4X ZNF267 PATL1 ZBTB43 RIPK2 SERPINA1 EIF3F TLR2 CLEC2B ATP1A1 ELOC GMFG FAM110A TMEM120A PRDX5 TXNRD1 RPS13 CXCL3 TNFAIP3 GUK1 NDUFAF3 ATP2B1 LAMTOR4 GSDMD NLRP3 CXCL2 PLAUR PSMA6 TANK ATP5MC2 LIMS1 MT-ND2 SLC43A3 RPL15 RPLP1 STX11 FERMT3 TMEM258 NFKBID C5AR1 MAP2K3 NFE2L2 NINJ1
Column: mmc2.xlsx-CD14-Unnamed_10
Caption: unique expression profiles of alarmins (S100), chemokines, and interferon responsive genes (Figure 1F and **Table S1**)  Table S1. Cell counts and FindAllMarkers for scRNA-seq (CD14+, Culture, CD34+)

Genes (1463): PSMA7 ATP13A3 FOXN2 ATP6V0A1 VPS28 SIAH2 EIF5B LSM7 CHMP2A ECHDC1 PFDN2 ZCRB1 FGD2 UXT TNFAIP8 CX3CR1 EMC6 RBPJ AKR1B1 GIMAP6 EIF3E LPL SNAP23 NCF2 CACYBP VAMP5 SCAF11 EPN1 CSDE1 PLP2 PMAIP1 RHOA PRPF40A FIBP CSNK2B SNRPE XRN2 HNRNPR SH2B2 RPS6KB2 HM13 FUBP1 PDE4B MEAF6 OS9 FKBP4 SEC11A CFDP1 MORF4L1 TNFRSF1B LRRC59 AHCYL1 LMNA FLOT1 CASP4 HK1 CITED2 CD300A SYPL1 LPIN2 SNURF ARF6 BACH1 EMD MGAT1 CCNDBP1 NDUFA8 DENR FLII PDIA4 PPP1R15A STAU1 PPP2R5E ERAP1 JAK2 CCT7 COXFA4 UBTF BHLHE40 NFKBIA RUNX3 POLR2E CASP12 TUFM CNDP2 MDH2 COMMD1 STAC3 POU2F2 ERGIC2 RCC2 SHFL RPS4Y2 PDRG1 FNTB PPP1CC SOD1 RDX IFNGR1 PSMA2 FCGR2A PDLIM2 SLTM TMED9 HNRNPL BRD9 MCL1 JTB FKBP11 CD63 H2AZ1 SLC43A3 DBI CD83 CTDNEP1 PECAM1 BRD7 OGFRL1 CHTF8 SLC35F6 ARID1A H2AJ SUPT5H NDUFS3 FGL2 PRP4K GNB1 UQCRH TAX1BP1 DEK WIPF1 MNMIP1 SNRNP70 ATP1B3 BID YIPF3 NAA10 DNAJC19 NDC1 COX7B MT-ATP8 MLX JDP2 CARD9 SCAMP2 TNFRSF14 MEA1 CSK DDX21 FTH1 SND1 SMCHD1 EP300 SF3B6 UBE2L6 CGGBP1 PURA HYI TRIM44 CEP170 DNAJC1 TNFRSF21 LLPH CCDC107 GDI2 GOLM2 FAM204A MT-ND3 PPM1G SEC14L1 NUDT16 COTL1 UFD1 FOXN3 AUP1 RPN1 EIF4E2 DPY30 EPSTI1 HNRNPK RBM25 DOK2 DYNLRB1 NIPSNAP2 ITSN2 TM9SF2 COMMD9 ELL2 ARL6IP4 FKBP8 NOP53 R3HDM2 MT-ATP6 DDX18 ADAM15 CSF2RB LFNG NUCB1 RASGEF1B MT-ND4 UBE2D2 MRPL11 CFAP410 PARP3 ARPC2 CLPTM1L LAMTOR2 RBM39 SERINC3 MPG EIF4A1 PBRM1 ITGB1BP1 SMARCC2 TRIM5 STOML2 GADD45GIP1 CEP85L CALM3 SLC31A2 RPS27L PEBP1 ATP5ME DHRS1 CAPRIN1 PRMT2 EIF2S2 GTF2A2 CAPN2 TMEM50A DNAJC25 TXNL4A ADD1 RPS12 RENBP PRKACB ETFA MEF2A MT-ND4L TRPV2 ATP5MC3 DDX46 GRB2 ARL2 SERTAD3 TSPAN14 RANBP2 PARVG LTA4H ACIN1 AP2S1 PIGY PSMC5 EIF3B ADI1 FCGR1A SWAP70 NIPBL LTAP1 CD58 LEPROTL1 GDI1 DDX24 TCEA1 AOAH AGGF1 ARRB1 FUS CTNNA1 CNIH1 MPP1 BRD4 CEBPZ SPI1 LARP7 SNX1 BSG ANTKMT CIRSR CD47 RBM17 ATRX CLTA UBE2R2 KDELR1 NDUFA10 ELF4 RAB24 HTATSF1 JPT1 UBE2D1 TXNIP SMNDC1 HDLBP TPP2 ACO2 PRKDC SF3B1 GLTP SYF2 TNFAIP3 NFKBIE RELT ARHGAP4 INSIG1 ATG5 RACK1 BUD23 NOP58 IFI27L2 UNC119 CALM1 ZNF706 TIMM13 TCP1 SELENOS COMMD4 LTBR MLF2 UQCRB TIMM8A STX4 CS GLIPR2 SURF1 AK2 MRFAP1 UBE2A CNIH4 HCST NCBP2 NAAA MFNG MED10 KPNB1 CLTC RRBP1 CALHM6 GLO1 HNRNPH1 CDC42SE2 CDC26 HDAC5 TLE4 PRPF8 MPEG1 TAF3 TPD52L2 GHITM GTF2H5 MARK3 VDAC1 NDUFAB1 SKIC3 IDH3G EFR3A CPNE1 MIER1 ZNF207 PCM1 UGP2 RGS1 CPVL ILF2 GPS2 ITGB1 CERT1 ARID5B ATP1A1 GOLGB1 NONO TUBB ITGA4 RO60 DPM3 RPS14 NXT2 NSA2 CALM2 ATP5F1D SP100 TENT5A MIA3 RPL10 AAMP TNFSF13 H1-4 FAM32A ATRAID SNN PPP1R18 CNOT2 IL16 IL15 CDK4 DDRGK1 LGALS3BP STUB1 PUF60 RAB5C CYFIP1 MT-CO2 BCCIP BPTF CHMP5 C19orf38 USP15 MITF SIVA1 GSPT1 UBE2I NCOR1 PIH1D1 PRKCSH TMEM109 MAT2B MICOS13 TMED2 MRPS9 MAGOH PTPMT1 PEDS1 NUDT3 NDUFB4 ARPC5 POMP SDF4 CFD FCHO2 RNF115 RSF1 TOB1 PSMC3 POLR1D AP1B1 IDH2 WAC LIPA KIAA0930 CASP7 TMEM256 YWHAZ CTNNBL1 ERLEC1 NDUFV1 UBXN4 PANK2 ARHGEF2 SUCLG2 NARS1 ERGIC3 PLXNB2 CAPZA1 TUBA1B RBIS NDUFB8 SAT2 HDGF SNX3 P4HB IGSF6 RAD23B ADAR NDUFB6 VPS4B UNC93B1 MRPL13 UQCRC1 MRPL10 MVP TOMM22 PRCP TRAF7 LAMP1 HYPK H2AC20 STX10 AKT1 ZNF217 PTGER4 RAP1A PSMB1 HPS5 ABI3 LZIC CIRBP OLR1 KGD4 SNRPD3 LMO2 PRMT9 SORBS3 MYL12A C1QBP HNRNPC TM9SF1 DNPEP ENY2 SS18L2 MCTS1 TMEM134 SPCS2 ANP32A DDIT3 SNF8 ATP6V1B2 MAPK1IP1L RDH5 TSPAN3 PLIN2 MOSPD3 DDX39A CCDC6 NDUFA12 ANAPC13 COX14 CD74 MAP4 UBE2S CDC123 HOOK3 SPOP ARID4B IER3 ZC3H13 SRP14 FMC1-LUC7L2 GOLIM4 MCRIP1 RNASEH2C RPL29 ZBED1 BCKDK PDZD11 KLF10 HPS1 SREBF2 LILRA2 RAB11A FOXO1 DYNC1LI1 YWHAE TTC1 FAM162A EAPP ARL8B GLRX MARCKS ERCC1 DENND4A EIPR1 HMGN4 LCP1 CBX3 SLU7 EMP3 SNRPD2 GLB1 HES1 PSTPIP2 APRT PSMB5 NR4A3 HSPE1 NDUFS2 PTPN6 OSBPL11 CCT5 TMEM9B PSMC4 RAB8A CHCHD3 REXO2 RASSF4 MBNL1 PLXNC1 PHIP MAF1 NCF4 EMC3 VPS13C ADCY7 NR1H2 EDF1 NINJ1 TBC1D5 HSD17B10 PPP3CA DHX9 SH3BP2 UQCC3 CORO1A C3AR1 TLN1 MBD3 NCKAP1L SDHB RASSF1 FRG1 VPS26C TFEC SLC35B1 SIKE1 ACTR2 SSBP1 NDUFS6 BABAM1 FBXO7 IFI35 IRF1 MAX MTG1 LSP1 ABCF1 CMTM3 KRAS DAZAP1 RIPK2 IDO1 CCT8 SNRPD1 CDC5L DYNC1I2 SNX6 GM2A ZDHHC20 NDUFB2 AKR1A1 HINT2 SAMHD1 CHD1 MACROH2A1 EIF4G1 HNRNPF HNRNPA1 UBXN1 COPB2 BUB3 PBXIP1 NEMF ABHD17A MAP1LC3B DDIT4 CAT PSME1 FBL ARPP19 UBE2L3 WAS SLC7A7 TGFBI SH2B3 NIN NRDC SLC35H1 ATP5PD CZIB PRNP SLC25A39 RPS9 NFE2L2 BST2 LAIR1 AKNA BATF3 SAP18 NAA38 TRABD PLGRKT PHTF2 MBD2 PKIB CTSS SSB PHLDA1 CST3 DNMT1 RTCB EIF3D SUPT16H RSL1D1 LAPTM5 PATL1 MRPL24 RAB10 NDUFS7 SRPRA MYOF TRPC4AP HK2 BICD2 IFI27 RBM22 TCIRG1 BRD2 ME2 SUCLG1 GRK2 SEMA4A CLEC7A PARP4 FNBP1 NIFK EIF4A2 NDRG2 SZRD1 COPS6 MDH1 XPO1 HAX1 MRPL41 RPS16 ABI1 NXT1 ZNF292 APOL6 PRDX5 PRKAG2 COMMD6 CAPZA2 PTGER2 SMARCA2 ACSL5 SUPT4H1 IMPDH2 SPAG7 KDSR TRMT112 PTPRJ NENF ERH MAPKAPK3 YIF1A APLP2 PSMA6 CYC1 TLR1 CCL4L1 CXCL16 DYRK2 STK25 RALA VMO1 PID1 ELMO1 ZFR FKBP5 NR3C1 IRAG2 NFKBID PAFAH1B1 SMARCA5 TAF9 ATOX1 SNRPA1 IKBKG SUMO2 CAB39 RTN3 PSMD7 ANXA7 SPAG9 SAMSN1 ATP5MC1 RPL19 DHRS9 HMGA1 SNX2 PDIA3 TAX1BP3 EIF4EBP1 ZEB2 SYNJ2BP PET100 RTF2 MS4A6A HMGN3 IDH3B PKN1 FCER1G THRAP3 CTBP1 WNK1 XRN1 THOC2 ADA2 GUCY1B1 RBM8A FBXW5 USF2 BIN2 FBXW11 ARHGAP30 SLC25A37 GNA15 COPE RPP21 SMAP2 MAP7D3 VPS26A HLA-DQA1 LAMTOR1 CAPN1 PABPC4 ZSWIM6 FYRD1 EIF3K SKAP2 BOLA2B RPS6KA1 GPR65 AP1S2 POLR2J TMEM258 ESCO1 PARP14 PPP1R9B SP110 VPS4A HCK PAPOLA NUDT22 CD37 VPS35 HEXB NUCKS1 ITGAL WARS1 SELENOH ORAI1 IRF5 LMBRD1 NDUFS8 NAPA TRIR PIK3AP1 IRF3 CD86 CCDC88A SEC62 WASHC3 PRR13 CLPTM1 ACTR3 DECR1 GOLGA2 EIF4H TMEM147 HNRNPAB UHMK1 EXOC1 MRPS34 DOCK2 MTCH1 TMOD3 KRTCAP2 SMAP1 ANP32B PRPF6 PTGES3 CEP350 CAMKK2 SLAMF9 WDR45B TNIP2 LRPAP1 TMEM59 NRBP1 PREX1 MAPKAP1 PAK2 CSNK2A1 DHX36 TRIM22 AP2A2 NPC2 ANAPC11 EIF3A S100A2 MAP3K8 SYNGR2 CCM2 PRMT2IP LST1 EEA1 EIF3F CLEC2B SPTLC2 VPS29 GIMAP7 EPS8 CCDC47 GNB2 OXR1 PSMD2 CD151 MATR3 CD164 GOLPH3 PLEKHO1 CD53 RPN2 YJEFN3 NDUFC2 RNPEPL1 GPX4 PDIA6 TTC3 EXOC3 NUDT4 AFF4 EIF3M GPBP1L1 RASSF5 KLF3 RWDD1 TMEM179B BECN1 GSDMD APOBEC3A URI1 DAPK1 PPP1R12A GMPR2 STAG2 MEF2C SVBP LSM8 CLTB PIN1 HNRNPM ZNF267 RPS19BP1 ZFP36L1 CCNG1 GNS CCNI KTN1 ST8SIA4 DPYSL2 LGALS3 ATP5MK ERP44 SLC15A3 GNG5 RTF1 RAD23A C1orf162 TNFRSF1A EIF3G SF3B2 MT-ND1 UBA2 RASGRP2 HAGH PSMD8 FAH OTUD5 PSMB4 ERO1A FCGRT MT1E ITGB2 ACAA1 BLOC1S2 ISCU ROGDI VAV3 RTRAF DDX17 PABPC1 RTN4 EMC7 PDLIM5 HEXA DYNLL1 NUFIP1 DERL1 CD300C PRRC2C CDK2AP1 PRDM1 SNX10 CTSB ZDHHC12 VMA21 MGST2 LSM4 PSME3 NAGK LSM2 LDHB TNFSF8 CFLAR PTPRA GLIPR1 GNG11 MAPK3 ZNF22 RER1 ZC3H18 L3MBTL3 PTP4A2 SSU72 HSP90B1 SRSF3 PSMD13 RANBP1 HSPA4 MLEC SCN1B ADSS2 SON STAT3 NSD3 AKAP8L CALCOCO2 TTC39C GGNBP2 STAT2 SCARB2 MRPS33 PHF3 MTSS1 RABAC1 WDR1 AIMP1 IK TOP2B SRP9 MARK2 ILK PARVB PSMB6 TBC1D9 APOL2 ITM2B SRP54 ST13 DNAJC8 BCLAF1 TSPAN33 NRROS PLEKHA2 CDC42SE1 YWHAQ ATP5F1C ALCAM SMARCE1 MT-ND6 FXR1 ENTPD1 SRI MYDGF RGS18 C5AR1 SCP2 TAF10 CTSA NIT2 HNRNPA3 DUSP23 UVRAG FAM50A COPB1 MACF1 DBNL COX5A CNBP EIF3L SMARCC1 RNASET2 CKLF SLC25A3 PIP4K2A UBA1 CMTM6 RAD21 APBB1IP TMEM208 JAK1 CCDC50 TMCO1 CWC15 DOCK11 RREB1 LSM3 DHX58 CSF1R GNA13 LSM14A SERTAD1 RNASE4 TGOLN2 PPDPF ZNF581 MPHOSPH8 BUD31 GSTO1 RGS19 GPAA1 SLC3A2 MANF PSMD3 FKBP2 COMT CPNE3 RRAS RPL8 EGLN2 HADHA VPS36 MRPL51 SLC8A1 PPIL3 SUGT1 ELAVL1 ECI1 JAML PTBP1 RNF103 SUSD6 YPEL3 PDHA1 HP1BP3 PDHB ANKRD9 BAX ATP5PO GTF2I LMAN2 USP9X AMD1 ADGRE5 NDUFA2 PSME2 GPR183 PSMA4 PLEKHF2 TXNDC17 TAOK3 TRIM38 VAMP3 TBC1D22A SNRPB DARS1 N4BP2L2 SERBP1 ACTG1 AZIN1 PFDN4 XRCC6 PHF11 H2AZ2 SGK3 PPHLN1 NR4A2 CIB1 PFKL CCNQ SEC61B PTTG1IP SPCS1 NDUFA1 CYSLTR1 BNIP2 GTF3A NUDCD2 MDM2 PPP4C MPV17 ETV6 VDAC2 MT1M GFER STK24 ITGAM AIP BORCS7 COX6C MYLIP SUZ12 TM9SF3 SH3GLB1 SMC1A RNASE6 IST1 COLGALT1 VAMP8 TBK1 SNRNP200 UBE2J1 DNM2 KLF11 ZC3H15 TMPO SH3BP1 CXCR4 LACTB PILRA HIKESHI KYNU REL MTPN CD300H PSMA5 FUOM PSMB8 ASAH1 CYP27A1 SYNCRIP PDCD4 COPZ1 COPS8 STX11 MIF FAM89B SLC25A4 RNH1 B2M MAN2A1 APOBEC3G TMEM248 SMIM19 DDX19B MITD1 AKIP1 SRRM1 CYBB RAP1B CD48 YWHAG THYN1 RPS11 TRAPPC1 TYROBP CIAO2B UFC1 SRP72 COPRS SHTN1 DRAP1 RNF130 HADHB ARHGAP15 TAMALIN CENPX DNASE1L1 UQCC2 ZNF524 PSMD4 UCHL3 HNRNPA2B1 NANS ARFRP1 PSMA3 TMEM60 CD44 BTF3L4 BIN1 GAB2 IRF9 ADRM1 NSRP1 NDFIP1 COX7A1 MIDEAS ATP5F1A MRPS14 GNAS NDUFAF3 PNISR ZNF106 PSMB9 FAM110A TSC22D3 MSN UBC ECHS1 TRIM28 EPB41L3 SNRPB2 IGFLR1 CYTH1 RBM42 HERPUD1 LITAF PPP2R1A SETX GPBP1 MRPL57 BAZ1B PFN1 REX1BD DHDDS HEBP2 TBC1D24 DGUOK RAB2A BTG2 C1GALT1 ACAP2 SAMD4A ZRANB2 AHSA1 IRF2 RNF187 ERBIN EVA1B ST3GAL1 SMIM14 USP8 ECSIT ANP32E VIM TMBIM4 NOL7 NUDC TIMP1 SEC24B SF3A3 TMEM14B IFI30 SERPINA1 ETFB PLAAT4 TRAM1 HVCN1 MYL12B CTBP2 ATP5IF1 PRDX3 TM9SF4 ISCA1 NUCLEOLIN DUSP22 SOD2 GTF2F2 MESD CALR NCSTN GSTK1 NUBP2 TMED3 PLEK GLRX3 CCDC82 WASF2 MYD88 CCT4 SNRNP25 ITPA CTSH RSL24D1 RHOG CUTA CDC37 PIGS GLS JUNB SUCO ZNHIT1 RPL27 URGCP OGDH SNX17 CCT2 CORO1B TPR GUK1 DCTN3 NOSIP CCT3 TRIP12 FGR LAPTM4A NDUFA9 NMI IPO5 ALDH2 AIF1 GLA BCL2L2-PABPN1 SFT2D1 GKAP1 ELOC TMED10 TXNRD1 EML4 SEC11C DPH3 CNPPD1 IDH1 PMVK SPCS3 LRRC8C LSM10 AIM2 CD81 CHRAC1 GNPTAB LYN HCLS1 RNASEH2B IL10RA YWHAH PPP6R1 CHD9 QDPR SLC25A5 ZNF703 PSMD1 MIMS2 HSPA8 PFDN6 PFDN1 P2RY13 WTAP RAN LASP1 MYCBP2 CAST TMBIM6 NAP1L4 NDUFV3 ANKRD10 APEX1 UPF2 DEGS1 ABR MVB12A TEX264 KMT2E TPT1 MS4A7 HSF1 HPCAL1 ETHE1 RPLP2 SMC3 DCXR ASCC3 CEPT1 ANXA4 TGFB1 IRF8 IFI44 RPS17 ILF3 COPS5 GALNT1 CBX6 SDE2 PSMB2 HMGB1 SMC6 RABL6 SRGN SSR2 RNF13 PNRC2 HNRNPH3 PDCD10
Column: mmc2.xlsx-CD14-Unnamed_14
Caption: unique expression profiles of alarmins (S100), chemokines, and interferon responsive genes (Figure 1F and **Table S1**)  Table S1. Cell counts and FindAllMarkers for scRNA-seq (CD14+, Culture, CD34+)

Genes (35): TMEM38A STAT1 FBXW7 LONRF3 ZFP36L2 APOBR SLC16A3 SERTAD2 SYNE1 SQSTM1 SERP1 GCA FBXL5 QPCT MOSPD2 CKAP4 VCL AHCYL1 CDA LIMK2 DMXL2 ATRX RIOK3 VCAN NCF1 SERBP1 PAK2 RGS18 S100A12 ACSL1 GNS CCND3 METTL21A DIAPH1 IVNS1ABP
Column: mmc2.xlsx-CD14-Unnamed_18
Caption: unique expression profiles of alarmins (S100), chemokines, and interferon responsive genes (Figure 1F and **Table S1**)  Table S1. Cell counts and FindAllMarkers for scRNA-seq (CD14+, Culture, CD34+)

Genes (123): NOP53 ZNF703 ATF3 BIN1 RNH1 YPEL3 SCAMP2 SDF2 PSMB4 FUOM IQGAP1 B2M BHLHE40 NUFIP1 PLXNB2 EPS8 MTCH1 GLTP SYNGR2 CMTM6 BLVRA PSAP PILRA KRT10 MPEG1 RASL10A AIP FRG1 CSNK2B PSMA5 RASGRP2 MAFF PSMB5 COX14 ESYT1 ANXA4 SEC24B PLEKHO1 PDLIM5 ARHGAP18 TNFRSF1B ELOC SLC8A1 LDHA PIN1 MRPL41 NUDC CAPN2 ZYX EIF3H P4HB SSU72 SAMHD1 GADD45GIP1 RAB10 IL16 WDR45B FLII FNBP1 CDK2AP1 TMEM43 ATP5F1D SNX2 ARPC3 S100A10 TRIR KRAS GLRX ATP5MJ ARHGAP26 PGD SPATA6 ANKRD9 TAGLN2 CD37 GLA NANS GNAS PPP6R1 UFC1 MAF1 TMEM14B ATP1B3 CTNNA1 PDLIM2 PID1 TNIP2 CXCL16 VPS29 MPST MT-ND4L GLIPR2 RPL7A FTL SLC7A7 HINT1 MED25 PLEC CFDP1 LIMD2 AP3S1 ITGB7 MT-ND5 RABAC1 LRRC25 HPCAL1 PKN1 YBX3 NAA10 BZW1 WAS TAMALIN MYO1G CTDNEP1 STK40 NSA2 ESYT2 PRMT2IP MAFG CAST IL10RA EIF1B FOXO1
Column: mmc2.xlsx-CD14-Unnamed_22
Caption: unique expression profiles of alarmins (S100), chemokines, and interferon responsive genes (Figure 1F and **Table S1**)  Table S1. Cell counts and FindAllMarkers for scRNA-seq (CD14+, Culture, CD34+)

Genes (82): LYST OAZ1 BAIAP2 MEF2A OSBPL11 TUT7 MCL1 CRLF3 GLS TSPYL2 PTPN6 NCF2 ACIN1 ADD3 HNRNPH1 HSBP1 EAF2 PRMT9 NUDC TOB1 OXR1 HSP90B1 TCIRG1 TMEM205 ALAS1 RPS2 RPL31 MNDA NDUFA8 CARS1 B3GNT2 FN1 RSRC2 NFE2L2 ERO1B DNAJB1 BDP1 HSP90AB1 GTF2I DARS1 NR4A1 HNRNPF GADD45G NUDT4 RAB10 UHMK1 HSPA5 PRRG4 ASL SIRPB2 IRAG2 EGR1 NABP1 ANXA6 HK2 MAT2A TLR2 GPCPD1 TAGAP IER2 HSPD1 RASA3 FOSB MAPK8IP3 RSRP1 TRIB3 CIRBP TUBA4A MTCH2 KIF5B BAG3 PPP1R10 UBB DDIT3 HSPH1 CHMP5 STAT6 AIM2 MT-ND5 DPYD DNAJA1 RHOU
Column: mmc2.xlsx-CD14-Unnamed_26
Caption: unique expression profiles of alarmins (S100), chemokines, and interferon responsive genes (Figure 1F and **Table S1**)  Table S1. Cell counts and FindAllMarkers for scRNA-seq (CD14+, Culture, CD34+)

Genes (240): PRRG4 CAP1 G6PD DHRS4 DYNLT1 ARHGAP26 DEDD2 ATXN1 MAPK14 EMILIN2 ARL8B ANXA11 MEF2A TCF25 YWHAB MATR3 CCT3 MPST RPS28 CREBBP CARS1 FCAR YTHDF3 SH3KBP1 PAIP2 HNRNPA3 CD44 OSBPL11 AKR1B1 ZBTB43 USP16 LCP1 JARID2 NAMPT TLR2 KIF5B ABRACL TWF2 MTDH VEGFA ARHGAP4 RPL23 APAF1 AKIRIN2 CDV3 SLC11A1 LRRK2 NFIL3 GNB1 TM9SF3 SRGN SELL PTGS2 RPL9 FLNA BIRC6 CLIP1 ZNF207 HNRNPU RPS29 EEF2 DPH3 MYH9 HEXB FNDC3B SYK ZNF703 ADA2 G0S2 TAB2 REL USP3 RPS26 IQGAP1 KLF4 YPEL5 EIF4B ARRB2 MZT2B EIF4H ALKBH7 TIPARP SKP1 CHD1 MED13L NONO POLR2A ZFP36 TRIR MYO1G CMIP MAPK1IP1L ZFYVE16 BTG1 UHMK1 DHRS7 TRA2A ADIPOR1 TLE4 C5AR1 ZNF217 ANXA1 GAB2 RPL6 PNPLA8 JMJD1C PSMD12 GOLGA4 CSNK1A1 GRN SND1 SEC31A RNF7 YPEL3 CDKN1A STK24 PRMT2IP ZDHHC20 CANX NEDD9 LAMP1 PPT1 RRBP1 EIF4A2 TP53BP2 RPS23 RANBP2 CLPTM1L CAT EIF5 CAPZA1 GPSM3 SLC2A3 SUCO TKT PYGL TALDO1 TNFSF13 ISCA1 CDC42SE2 LONRF3 ELK3 TRIB3 UBL3 FOS TPM3 EIF3H PCF11 MSN IVNS1ABP CYRIB RPS6 PPP3CA BRD4 RAB27A TET2 SUSD6 MACF1 IGF2R SOS2 FOSL2 UBE2R2 EIF3E RTN4 PLEC EIF3M MRPL41 SREK1 PSMD2 SKIL GPCPD1 BAZ2B CCPG1 MAPK8IP3 ACTR2 SERTAD2 RPS15 CEP350 DIAPH1 RPS21 ZSWIM6 WDR45B STK17A RBM23 TNFSF13B UBE2D3 CTNNA1 ERCC1 BZW2 ZFC3H1 TLE3 PURB FXR1 PLA2G7 PPP1R12A ATP6AP2 CDKN1B SEC24B NOP53 CLK1 APLP2 ELF1 CAPZB SESN2 CSF2RA SORL1 DIAPH2 PADI2 SNRK CYSLTR1 EREG CSTA B3GNT2 PGD GLTP TLR4 IFT57 PHIP PNISR ANXA7 KTN1 LIMD2 EIF3K RHOU SERINC1 UPP1 CUL3 XRN2 SPAG9 RPL18 EEF1G THBS1 VCL GNL1 UBE2D2 KRT10 NDRG1 HNRNPM PLCB2 SGK1
Column: mmc2.xlsx-CD14-Unnamed_30
Caption: unique expression profiles of alarmins (S100), chemokines, and interferon responsive genes (Figure 1F and **Table S1**)  Table S1. Cell counts and FindAllMarkers for scRNA-seq (CD14+, Culture, CD34+)

Genes (55): SAMD4A HYPK GIMAP4 IFI27 UBE2L6 NT5C3A NFKBIE APOL6 IFIT2 SAMHD1 DDX60L PPA1 PARP14 CIMAP1B MX1 ADA2 SP100 ISG20 TRIM22 PLAC8 LAP3 PIGY RPS7 SCO2 MX2 HBEGF IFI27L2 AIM2 UNC93B1 EPSTI1 LGALS3BP ADAR VAMP5 IRF7 DNPEP IRF9 DNAJC25 IFI44 IFI6 NAPA PHF11 OAS3 RBIS OAS2 JAK2 ISG15 IFI35 LY96 RWDD1 IFI16 SCN2A TYMP PSTPIP1 STAT2 NMI
Column: mmc2.xlsx-CD14-Unnamed_34
Caption: unique expression profiles of alarmins (S100), chemokines, and interferon responsive genes (Figure 1F and **Table S1**)  Table S1. Cell counts and FindAllMarkers for scRNA-seq (CD14+, Culture, CD34+)

Genes (164): RPS20 PDIA4 NRP1 CD163L1 HMOX1 ABCA1 RGS10 CTSC DYRK2 COLGALT1 SCAMP1 ID2 LAMP1 ERLEC1 TIPE2 GNPDA1 IGF1 LPIN2 CTSD SLC3A2 SLC35F6 SELENOP SDC3 TMBIM1 SNX6 CSTB KATNBL1 PMP22 SDCBP CKB FAM107B TRA2A PPP1R15B CREG1 DDX5 TCF4 CYB5A SNX1 MGAT1 ZSWIM6 ALKBH7 LENG1 COLEC12 SGPP1 PLA2G15 CCL2 FOLR2 DAB2 NKTR CYP27A1 CMTM6 GIMAP6 SESN3 GIMAP7 RPN1 SAT1 SNX9 NDRG1 SLC7A8 GNA13 MSR1 CDC42SE2 CCL8 FUCA1 TBC1D9 SLC18B1 STAB1 RER1 NRP2 AP1B1 SPRED1 MAT2A PTGER2 IQGAP2 VSIG4 SNX5 ATP1A1 RAB5C DUSP6 TIMD4 FRMD4B CXCL16 RARRES1 RGS1 DOK1 F13A1 TTC3 APOE CREM PCDHAC2 SESN1 HMGN3 DNASE2B OSBPL9 GDPD1 CCDC152 MT-ND3 MCOLN1 CHD9 ITM2C LAIR1 NDFIP1 GPR34 CD163 SLC38A6 NRIP1 MAF CCL13 ANXA5 CMKLR1 PTAFR SDC2 SESTD1 EGR1 C3AR1 MPP1 TSPAN4 HBEGF TNFRSF1A MRC1 TMEM107 SLK EGFL7 CD46 NFKBIZ TMEM176B VAT1 ACP5 CD14 CPM UCP2 UBALD2 SLC9A9 FAM111A ABCA6 ITSN1 TXNIP SAT2 TMEM86A CCL24 GRINA SLC40A1 CSF1R RRBP1 LAPTM4A YWHAH ENY2 SORBS3 LGMN SLC39A10 RGL1 CINP GM2A CEPT1 MAN1A1 GATM MTSS1 NUCB1 SIGLEC1 CD53 MS4A4A FCHO2 BLVRB SLCO2B1
Column: mmc2.xlsx-CD14-Unnamed_38
Caption: unique expression profiles of alarmins (S100), chemokines, and interferon responsive genes (Figure 1F and **Table S1**)  Table S1. Cell counts and FindAllMarkers for scRNA-seq (CD14+, Culture, CD34+)

Genes (21): MCL1 SCAND1 GLA CLEC7A HERPUD1 STX11 CREBRF NFE2 TGIF1 RSRP1 SERTAD2 GADD45B SAP18 MID1IP1 SNRNP70 JMY SERTAD3 TPM1 FOSB SNRPB2 CXCR4
Column: mmc2.xlsx-CD14-Unnamed_42
Caption: unique expression profiles of alarmins (S100), chemokines, and interferon responsive genes (Figure 1F and **Table S1**)  Table S1. Cell counts and FindAllMarkers for scRNA-seq (CD14+, Culture, CD34+)

Genes (268): CIB2 ITGA2B BIN2 CST3 CDKN2D ASAP2 ADD3 MYLK KLHDC2 CORO1A GAD1 RGS10 HGD COTL1 MRPS28 LSP1 DDAH2 RBPMS2 PLA2G7 SNAP23 NCF1 RAB37 ATP1B1 RASGEF1B AQP3 VCL CAPN2 NT5C3A CD40LG FHOD1 SELP ACTN1 APOD NBL1 ITGB1 TCEAL9 UTRN PRKAR2B BID CCND3 RASGRP2 CCL23 CTR9 RBM38 MTURN PTPN11 FLNA BEX3 SLC6A4 PRKACB TSPAN32 CALR ADGRG1 HACD4 TPM4 ZFP36 PTGER2 EGFL7 NFE2 SERPINE1 NT5DC2 LMO2 RNF167 MYH9 TESPA1 PPBP ISG20 THBS1 CDKN1A STAC3 PTGIR GP9 BET1 KIF2A MPP7 TREML1 FAM89A CAVIN2 ABLIM3 CFAP45 MINDY1 TIMP3 MLLT11 IQGAP2 ZYX QPCT MYL6 PLEK GNAS MBOAT2 INKA1 DAAM1 SCAMP2 CMAS CNST TTYH3 CMTM5 A4GALT ENDOD1 ICAM2 HBG2 CLEC1B MTSS1 HPSE CLU RAP1B PDLIM1 GSTM3 HIF1A CD151 CXCL1 LRRFIP2 UBA7 NEXN EED RAB27B DERL3 FYB1 NIN MGLL LBH ANGPT1 GAL NRGN OGN APOBEC3A MYL9 BLVRB MGST3 LY6G6D NCF4 TGFB1I1 TOP1 ANXA5 SYNM IFI27 TST F13A1 ILK FPR3 ACKR1 S100A2 VWF MMRN1 ITGA6 POC1A IFIT1 P2RX1 TAGLN2 MYL12A GSN ARHGAP18 SERPINE2 RARRES1 ANKRD22 FKBP1B CTTN NENF TGFB1 DENND2A TUT7 PTH1R TSPAN9 HCST IGFLR1 LIMS1 GUCY1B1 FRMD4B PF4 TSPAN33 NCKAP1 TGIF1 XRCC2 TREM2 VWA1 LMNA NDUFS3 TMEM45A ESAM PLEKHO1 PHLDA1 HEMGN MYL4 FGL2 TLN1 TMEM40 CD46 S100A4 PF4V1 CD2 EEA1 ARHGEF3 ITGA2 HPCAL1 LTBP1 FAM120A SMKR1 PITPNM2 GFI1B ACOT7 RDH12 FHL1 ANK1 SLC37A1 MAP1A MED12L MPG EREG TUBA4A DUS2 IRAG1 F2R MEF2C SLMAP ARHGAP6 STOM CTSA GCLM KALRN GLRX ARSF GLIPR1 CD300A TUBA8 WBP2 TTC3 GNAZ GTF2B GMPR GP1BB PRMT3 HTR2A H2BC5 FERMT3 PSEN2 FADS2 GAS2L1 SMIM3 LGALSL ADCY6 GRAP2 EVA1B FADS1 ROBO2 PECAM1 PAPSS2 MAPRE2 RASA3 ACTB RGS18 GNG11 TUBB1 HEY1 HSBP1L1 SAXO6 GNB5 CD52 RGS3 BDNF AP1S2 CALD1 SH3BGRL3 PARVB ECM1 SCN2A DRC1 LY6G6C GALNT1
Column: mmc2.xlsx-Monocyte_Culture-Unnamed_2
Caption: unique expression profiles of alarmins (S100), chemokines, and interferon responsive genes (Figure 1F and **Table S1**)  Table S1. Cell counts and FindAllMarkers for scRNA-seq (CD14+, Culture, CD34+)

Genes (148): ACSL1 PSTPIP2 RPL28 RASSF5 LFNG SYNGR1 RPN1 IMPDH2 DNAJB1 PRTN3 CD44 EZR DHRS7 CKAP4 RAB27A HNRNPAB RNASEH2C RNASE6 UPP1 CHGB RPL12 RPLP1 CORO1A DHCR24 RPS4X CHSY1 WARS1 MCM7 ITGB3BP CISH RRM1 LTA4H SVIP GDF10 CTSS EIF4EBP1 FNDC3B CDA GPR84 RPS20 RFC4 RASGRP2 SLC16A4 RTN4 CAT CCL4L1 NOLC1 VASP TRIB3 FAM107B AZU1 GNS CEBPE PLEK PLEKHA5 CHAF1A EVI2B MPO ZFP36L2 PIK3CG ANKRD28 DUSP6 MT-ND3 CSTA CGAS SLC3A2 DHDDS ZNF395 TRIM25 ANKRD22 LBR LDLR MSMO1 USP1 CD69 RNASEH2A LCN2 GLIPR2 AIM2 APP SSRP1 CSF1 ALDH2 MID1IP1 LPCAT2 NFKBIZ ETS2 NSD2 TEKT2 CENPU MYO1F RPS12 CXCL2 AGTRAP AGL ICAM3 RHOU LENG8 RPL22L1 LIMK2 TMEM87A CCL26 FTL MNMIP1 C17orf100 ELL2 CAPN2 TIMP1 HIF1A CENPW VAT1 TYMS BEX3 ASPHD2 SLC44A4 PGD BTG2 MYB FCGR2A ELANE CIMAP1B MYH10 PPP1R15A PTGER2 GALNT3 ALAS1 CTSG SRGN GPCPD1 STXBP5 ABCA2 MT-ND1 LRRC75A GSTO1 CYFIP2 TBC1D2B S100A9 HIPK3 TAGAP DMXL2 SLC16A3 BEX4 RPS3 VAMP8 SERPINB1 DBF4 VEGFA CCNL1
Column: mmc2.xlsx-Monocyte_Culture-Unnamed_6
Caption: unique expression profiles of alarmins (S100), chemokines, and interferon responsive genes (Figure 1F and **Table S1**)  Table S1. Cell counts and FindAllMarkers for scRNA-seq (CD14+, Culture, CD34+)

Genes (175): MCM10 CIT ATXN1 KIF20A SMC4 ATP6V0A2 CDCA8 CDK1 MCM4 KIF20B AURKA AURKB MT-ND2 KIFC1 MT-CO3 TCF15 MTHFD1L NUF2 DLGAP5 BARD1 UBE2S DPP4 RFC4 CA1 KIF14 KIF22 HES1 CENPX KPNA2 NCAPG CBLN2 CDC20 PSAT1 HMMR EIF4EBP1 PCNA RANBP1 PRC1 GTSE1 FBXO5 RDM1 BIRC5 FOXM1 TUBB4B ATAD2 WDHD1 ZWINT CRYBA4 DHDDS TUBA1B CDKN3 POC1A MIF H1-3 PTTG1 TCEA1 SNRPB CHAF1A EZH2 SMC2 GREM1 LCN15 CCNB1 KNL1 GAS2L3 CDCA3 LMNB1 KIF2C SLC1A4 CDC45 ORC6 PHGDH CEP55 IQGAP2 RRM1 CENPE INCENP MYBL2 IL4R MCM3 TFRC CKAP5 TK1 CKAP2L UBE2T TOP2A CDKN2C H2AX CENPU DIAPH3 NEK2 MYH10 ESCO2 ERCC6L FANCI RAD21 NDC80 CYTH1 E2F7 PRR11 BSG APOBEC3H H2AZ1 CCDC34 CCNA2 HMGB3 MKI67 POLR1F KIF11 CCNB2 SHCBP1 HJURP CDCA2 HMGB1 TYMS H1-4 H1-5 MT-CYB BUB1 CENPF MNS1 NUCLEOLIN RAD51 GMNN GATA2 KCNK17 MSH6 CENPM RAD51AP1 RHAG MCM7 ARHGEF39 DNMT1 ANLN ARHGAP11A BRCA2 SSRP1 DHCR24 E2F8 MT-ND4 FCER1A CLSPN CKB PKMYT1 TNFSF10 RNASEH2A NUCB2 CDC6 PAPSS2 SNX29 RRM2 TMPO DEPDC1 CDH12 USP1 CDT1 MCM6 ITGB3BP NCAPD2 CKAP2 NET1 CENPW LIG1 KIF4A HNRNPAB KLF1 ASPM TPX2 SYNE2 STMN1 PLK1 BRCA1 SPAG5 IRX3 TUBB
Column: mmc2.xlsx-Monocyte_Culture-Unnamed_10
Caption: unique expression profiles of alarmins (S100), chemokines, and interferon responsive genes (Figure 1F and **Table S1**)  Table S1. Cell counts and FindAllMarkers for scRNA-seq (CD14+, Culture, CD34+)

Genes (293): CSRP2 ARHGEF28 PIK3CD IL1R2 FILIP1L PXDC1 TNNI2 ZNF366 MS4A4A HLA-DQA1 NCKAP5 RPS4Y1 PYCARD GPR68 ARTN SGK1 NFKBIA ZBTB38 IFNGR1 TMEM132C GPR35 CD4 IZUMO4 ABI3 FBXO2 PID1 SAMSN1 EML4 FMNL2 DHRS9 IRF8 CCDC6 FCGBP SHH SMCO2 CTSH IRF4 FFAR4 ALOX5 RPS4X FGD2 FDFT1 TRIB2 CX3CR1 VAV2 HPGDS FBXO44 TGM2 RFTN1 GPR183 LAMP3 IL23A ABAT CD1D TAMALIN CD79A CKLF TNNT2 VCAM1 SUSD4 CAPN8 CST7 RBP4 HERPUD1 MARCKS PVRIG LAMC2 P2RY13 HCK RGS12 CYP1B1 KCNG1 IL4I1 TCF7 HIC1 CD1B DNAI3 LAP3 SNN CEND1 AREG P2RY10 CD207 CD86 JAML TLR10 RAB11FIP4 FNBP1L BHLHE40 P2RY6 POMC OLFM1 MFSD6L CD200R1L SERPINB9 ARAP2 AK5 UNC119 ENTPD1 PROC CORO1A TAFA5 VAMP8 BICDL2 IGF1 DPYSL2 C1QC CHD5 CSF2RA CSTA WDFY4 IL1RN TYMP RPS2 BAIAP2 RPL3 NR4A3 ALDH1A3 APOL2 RPS18 RGS2 FAM241A IL36A PLA2G6 MYO1G AZIN2 NIBAN1 HRH1 PABPC5 RPS7 SDC4 MEIKIN MAP3K14 HSPB1 CPVL ITM2C PLBD1 CHST2 PDLIM2 VASP BTG1 EAF2 LGALS1 NFKBID GPR171 CD83 PDE4B SCML4 CDH1 PDGFRB C1orf162 TOB1 RELT GATD3 SSPN FSCN1 RUNX3 MOCOS ETV3 SLCO4A1 ASB2 PLCB2 CD300LD GCNT1 PGAM2 SERPING1 ID3 CCR6 NR4A1 IL2RA RAB30 DDT VMO1 PKIB HK2 LRRK2 RPL28 PTAFR RIN2 SEC61B UGCG FAM168A MYL9 AOAH CRYBG1 ADAM19 CLNK RASSF4 CTHRC1 BCL2A1 CDH17 GZMB AFDN IL7R SPI1 OTOF TMEM120A ST3GAL6 PPM1J CALHM6 CARD9 CXCL16 ALDH8A1 NUB1 SLC25A5 TMEM176A ITGB7 KRT7 CLEC6A CCL1 GPR65 TPM2 GCNT2 SRGAP1 RASSF8 BEX4 STXBP5 SLAMF1 PRDX5 MMP25 MYOM1 ZFP36L1 HID1 PMEPA1 SLAMF8 FCHSD2 EPB41L2 RTN2 MYO6 GPR55 ENPP2 CD74 TNFAIP8 FAM178B AGPAT4 SOX4 LRTM3 MYADM MYLIP TUBA1A CCND1 GFRA2 PSTPIP1 RNF112 SHTN1 TBC1D4 TP53I11 GNAO1 CLDN1 NCR3 RGS16 CEP350 LIMD1 IGSF8 PLXNB1 LCP1 ASIC1 NPPC PAK1 IGFBP7 RPL15 LSR CDH2 TEKT5 DHRS11 TYROBP SLC15A3 GNGT2 NR4A2 NOXO1 RPL10 PLEK2 FGFBP2 TMEM176B RPS27A IL6ST CD1C ODAD3 IL22RA2 TCF4 IFI30 CFP CST3 UCHL1 RPL12 CCNG2 GAPT LTB ITGB2 MYO1E TIFAB NRXN2 IL16
Column: mmc2.xlsx-Monocyte_Culture-Unnamed_14
Caption: unique expression profiles of alarmins (S100), chemokines, and interferon responsive genes (Figure 1F and **Table S1**)  Table S1. Cell counts and FindAllMarkers for scRNA-seq (CD14+, Culture, CD34+)

Genes (155): TCF15 SLC3A2 DHRS3 DHRS7 PLIN2 ALDOC ITM2B ASAH1 P2RX1 LIMD2 MYH9 SAT2 RARRES1 RFLNB EGR1 VWA1 CTNNBL1 ACSL4 HSPA5 MMP9 MFSD2B CDKN1C EPB41L2 TTC3 GCLM MANF BSG GADD45A HMGCR POLR1F LMNB1 RAB33A NT5M CABCOCO1 TYROBP NET1 CD300A HERPUD1 TOP1 FDFT1 PNPLA3 GLRX HPS3 GMFG EVI2B SIGLEC6 NCOA4 PDCD4 THBS4 MED12L PAFAH2 SMPD1 TMEM154 GATA2 CKAP4 CD63 NCF4 IRF1 TFRC IL33R MEF2C LYST FPR3 TSPAN33 BRCA1 SLC1A4 NFE2L2 RAB37 CHAF1A ZNF267 INSIG1 DDIT4 NDRG2 LRRFIP2 NUDT4 OSM CRELD2 RTN4RL1 EREG DHCR24 COLEC12 CORO1A OAZ1 IQGAP2 SNAP23 DDIT3 DBI GATD3 FCER1A STXBP5 GATA1 GALNT3 FOXN2 SLC4A7 PYGL RPS4Y2 SPI1 PTPN11 GLA IL1B AFDN MID1IP1 SMKR1 ALOX5AP NEK6 RNASET2 ST3GAL4 ITGB1 NSD2 STX3 IFT57 PPP1R15A FAM89A CALM1 RPS27L EPB41L1 ATP6V0A1 LTC4S TMEM45A NRN1 DPP4 RPS4Y1 CXCR4 RCAN1 SCARA3 BST2 CCNG2 MPP7 IL2RA SQSTM1 TNFSF10 EEF1A1 SUCNR1 FNDC3B IGFLR1 SOS1 MIF RDX SLC45A3 CTTNBP2 EZH2 ZEB2 LAPTM5 FYB1 VDR PDLIM1 TUT7 PLD3 HPGD CTSS MAT2A LXN CYP51A1 TM7SF2 ATP6V0A2
Column: mmc2.xlsx-Monocyte_Culture-Unnamed_18
Caption: unique expression profiles of alarmins (S100), chemokines, and interferon responsive genes (Figure 1F and **Table S1**)  Table S1. Cell counts and FindAllMarkers for scRNA-seq (CD14+, Culture, CD34+)

Paper: PMC10545484 (part 1 of 4)
